Gene lists read by software from the paper's tables and supplementary files (Rummagene). Names were converted to human gene symbols, whatever the organism studied; row order is not kept.

Genes (9): MMP3 NDUFA9 MMP13 SDHB UQCRC2 SOX9 SDHA MT-CO2 GAPDH
Column: mmc1.docx-5-Gene

Paper: PMC12524341
